Paper: PMC12287453 (part 2 of 3)
Source: Rummagene, which extracts columns of genes from supplementary tables. Genes are given as human symbols even where the study used another organism, and not in the table's order.

Column: 42003_2025_8407_MOESM3_ESM.xlsx-SData_1-Unnamed_8
Genes (490): ABCC3 ABCC4 ABHD4 ABLIM3 ABO ACRBP ACSBG1 ACTB ACTN1 ACTR3B ADARB2 ADIPOR1 AFAP1 AFAP1L2 AGPAT1 AIG1 AKAP19 AKIRIN2 ALOX12 AMIGO2 ANK1 ANKRD33B ANKRD9 ANO6 AP1M2 APP AQP10 ARF1 ARG2 ARHGAP18 ARHGAP21 ARHGAP6 ARHGEF12 ARPC1B ASAP2 ATL1 ATP2A3 ATP9A AVPR1A B2M BAMBI BBLN BCL2L1 BEND2 BIN2 C12orf75 C12orf76 C19orf33 C1orf198 C21orf58 C3orf52 CA2 CALD1 CALM3 CAMTA1 CAPN1 CAPZA2 CARD19 CAV2 CCDC92 CCL5 CCND3 CCNG1 CD151 CD226 CD9 CD99 CDC14B CDIP1 CDK2AP1 CDKN1A CDKN2D CENPT CFAP161 CLCN3 CLDN5 CLEC1B CLIC4 CLU CMIP CMPK1 CMTM5 CNST CPNE5 CRYM CTDSPL CTNNAL1 CTSA CTSW CTTN CXCL5 CYB5R1 CYB5R3 DAAM1 DAB2 DAPP1 DCLRE1A DENND2C DERA DMTN DNAH12 DNAJB6 DNM3 DRC7 DYNLL1 DYRK3 E2F1 EFHC2 EFNB2 EGFL7 EGLN3 EHD3 EIF2AK1 ELOVL7 EMC3 ENDOD1 ENKUR ENO2 ERV3-1 ESAM ETFA F13A1 F2R F2RL3 FAH FAM110A FAM81B FAXDC2 FERMT3 FHL1 FHL2 FKBP1A FLNA FN3K FNBP1L FRMD3 FRMD4B FSTL1 GABARAPL2 GADD45A GAS2L1 GATA1 GATA2 GCLM GCSAML GFI1B GIPC3 GLA GMPR GNAO1 GNAS GNAZ GNB5 GNG11 GP1BA GP5 GP6 GP9 GPX1 GPX4 GRAP2 GRB14 GRHL1 GRK5 GRTP1 GSN GSTM5 GSTO1 HACD4 HBA1 HBD HBG2 HEMGN HGD HLA-E HMGB1 HYI ICAM2 IFRD1 IGF2BP3 IGFBP2 ILK INF2 IRX3 ISCA1 ITGA2 ITGA2B ITGB1 ITGB3 ITGB5 ITM2A ITM2B JAM3 KALRN KCND3 KIF2A KIFAP3 KIFC3 KLHDC8B KLHL35 KRT18 KRT8 LAMTOR1 LANCL3 LAPTM4B LAT LCN2 LDLRAP1 LEFTY1 LEPROT LGALS12 LGALSL LIMS1 LIPH LMNA LPAR5 LRP12 LTBP1 LY6G5C LY6G6F LYL1 LYPLAL1 MAGED2 MAOB MAP1A MAP1B MAP2 MAP3K7CL MAP4K2 MAPRE2 MAST4 MAX MCF2L MCUR1 MEIS1 MEPCE MEST MFAP3L MFSD1 MFSD2B MGLL MLH3 MMD MMP1 MMRN1 MOB1B MOB3C MPL MPP1 MSANTD3 MSRB3 MT-ND2 MTHFD2L MTPN MTURN MYCT1 MYEOV MYH9 MYL12A MYL4 MYL6 MYL9 MYLK MYZAP NAP1L1 NCK2 NCKAP1 NCOA4 NDUFA6 NDUFAF3 NENF NEXN NFE2 NFIB NRGN NT5C3A NT5M NUTF2 NXF3 OAZ1 ODC1 OR2B6 OSBP2 OST4 OXTR P2RY1 PARD3 PARVB PBX1 PCP2 PCSK6 PCYT1B PDCD10 PDE3A PDE5A PDGFA PDGFB PDGFRA PDLIM1 PDZK1IP1 PEAR1 PF4 PF4V1 PGRMC1 PIP4K2A PITPNM2 PKHD1L1 PKIA PKIG PKM PLA2G12A PLOD2 PNMA1 PPBP PPDPF PPM1A PPP1R14A PRDX6 PRKAR1B PRKAR2B PROS1 PRTFDC1 PSTPIP2 PTCRA PTGIR PTGS1 PTK2 PTPN12 PTPN18 PTPRN PVALB PYCR2 R3HDM4 RAB11A RAB27B RAB30 RAB32 RAB37 RAB4A RAB6B RABGAP1L RAMP1 RAP1B RASGRP2 RBBP6 RBPMS2 RBX1 RDH11 RGS10 RGS18 RGS6 RHD RHOBTB1 RILPL1 RIOK3 RNF11 RSPH9 RSU1 RTN2 RUFY1 SAMD14 SAV1 SCFD2 SCN1B SEC14L5 SELP SERF2 SERPINE1 SERPINE2 SH3BGRL2 SH3BGRL3 SIAE SLA2 SLC10A3 SLC18A2 SLC22A23 SLC24A3 SLC39A3 SLC40A1 SLC44A2 SLC6A4 SMIM1 SMIM3 SMIM5 SMOX SMPD1 SNAP23 SNCA SNN SNRPN SNX3 SOCS2 SPARC SPDYC SPINT2 SPNS1 SPOCD1 SPTB SPX SRSF8 SSX2IP ST3GAL3 STOM STON2 SUCNR1 SUSD3 SVIP SWI5 SYNM SYTL4 TAGLN2 TAL1 TAX1BP3 TBPL1 TBXA2R TDRP TFPI TGFB1 TGFB1I1 THEM5 THRB TIMP1 TIMP3 TLK1 TLN1 TM2D2 TMBIM1 TMCC2 TMEM140 TMEM158 TMEM17 TMEM185A TMEM40 TMEM50A TMEM64 TMEM91 TMSB15A TMSB4X TNFSF4 TNNC2 TNXB TPM1 TPM4 TPST2 TRAPPC1 TRAPPC3L TREML1 TRIM58 TRPC6 TSC22D1 TSPAN13 TSPAN18 TSPAN33 TSPAN9 TTC7B TTLL7 TUBA1C TUBA4A TUBA8 TUBB1 TUBB4B TXNL4B UBA7 UBAC2 UBE2C UBL4A UQCRH UXS1 VCL VDAC3 VEPH1 VIL1 VWF WASF3 WBP2 WDR1 WFDC1 WIPF1 WNT11 WWC1 XK XPNPEP1 YWHAH YWHAZ ZC3HAV1L ZCCHC17 ZNF185 ZNF367 ZNF385D ZYX

Column: 42003_2025_8407_MOESM3_ESM.xlsx-SData_1-Unnamed_9
Genes (495): ABHD5 ABTB1 ACAP1 ACSL1 ACTB ACTG1 ACTN1 ADAM19 ADAM8 ADAM9 ADCY3 ADD3 ADGRG3 ADM AGFG1 AGTPBP1 AGTRAP ALDOA ALOX5 ALOX5AP ALPL ANKRD34B ANP32A ANPEP ANXA1 ANXA3 ANXA6 AP5B1 APBB1IP APLP2 APMAP APOBR AQP9 ARF1 ARHGAP9 ARHGDIB ARPC1B ARPC3 ARPC5 ASAP1 ASGR1 ASGR2 ASPH ATP6V0B ATP6V0D1 ATP6V0E1 ATP6V1A B4GALT5 BASP1 BAZ1A BCL2A1 BCL6 BIN2 BLOC1S1 BLVRB BMX BPI BRI3 BSG BST1 C19orf38 C5AR1 CAMP CAP1 CAPG CARS2 CAT CCDC69 CCND3 CCPG1 CD14 CD177 CD36 CD53 CD55 CD63 CD82 CD93 CDA CDC42EP3 CDKN2D CEACAM4 CEBPD CES1 CFL1 CFLAR CHI3L1 CHIC2 CHMP2A CITED2 CKAP4 CKLF CLEC4D CLEC4E CLEC5A CLIC1 CLU CMTM2 CNIH4 CORO1A CPD CPEB4 CR1 CREB5 CREG1 CRISPLD2 CSF2RB CSF3R CSGALNACT2 CST7 CSTA CTSA CTSB CTSD CXCL1 CXCL8 CXCR1 CXCR2 CYBA CYP19A1 CYP1B1 CYP4F3 CYSTM1 DACH1 DAPK2 DGAT2 DHRS7 DOK3 DSC2 DYSF ECE1 EHD1 EIF4E3 ELAPOR1 EMB ENO1 ETHE1 F5 FAM107B FAM20A FBXL5 FBXO9 FCAR FCER1G FCGR1A FCGR2A FCGR3B FCN1 FERMT3 FES FFAR2 FGR FKBP5 FLOT1 FLOT2 FNDC3B FOLR3 FPR1 FPR2 FRAT1 FRAT2 FSTL3 FURIN FUT7 G0S2 G6PD GADD45A GAPDH GAS7 GCA GLIPR2 GLRX GLT1D1 GLTP GLUL GM2A GMFG GNB2 GNG10 GNG5 GPAT3 GPR141 GPR160 GPR27 GPR84 GPSM3 GRINA GRN GSR GSTO1 GYG1 HAL HCFC1R1 HEBP2 HIP1 HK3 HLA-C HLX HMGB2 HP HRH2 HSD17B11 HYCC2 ICAM3 IDH1 IFI6 IFITM2 IFNGR2 IGF2R IL10RB IL17RA IL1R2 IL1RAP IL1RN IL4R IMPA2 IQGAP1 IRS2 ITGA1 ITGAM ITGB2 ITPRIP JAK3 JAML JUN KCNE1 KCNJ15 KREMEN1 KRT23 LAMC1 LAMP2 LAMTOR1 LAMTOR5 LAPTM5 LAT2 LBR LCP1 LDHA LGALS1 LILRA2 LILRA5 LILRA6 LILRB3 LIMK2 LIN7A LITAF LMNB1 LRG1 LRP10 LRPAP1 LRRK2 LSP1 LTA4H LTB4R LY96 LYZ MAP1LC3B MAP2K6 MAP4K4 MAPK14 MBOAT7 MCEMP1 MCL1 MCTP2 MEGF9 METTL9 MGAM MGST1 MGST3 MME MMP25 MMP9 MNDA MOSPD2 MPO MPP1 MS4A4A MSL1 MSRB1 MT1F MTHFS MTMR3 MTX1 MXD1 MYH9 MYL12A MYL6 MYO1F NADK NAIP NAMPT NCF1 NCF2 NCF4 NDUFB3 NDUFB9 NFAM1 NFE2 NFIL3 NINJ1 NKG7 NLRP12 NOP10 NPL NQO2 NRBF2 NUCB1 NUP214 OAZ1 ORM1 OSCAR P4HB PADI2 PADI4 PCMT1 PDLIM7 PECR PGAM1 PGD PGK1 PGLYRP1 PGS1 PHC2 PHF21A PI3 PICALM PIM1 PKM PLAC8 PLAUR PLBD1 PLEK PLIN3 PLP2 PLSCR1 PLXNC1 PNPLA2 PPARG PPM1M PPP1R3B PRDX5 PRKAR1A PROK2 PRR13 PSMB3 PSTPIP1 PTAFR PTGS2 PTK2B PTPN12 PXK PXN PYCARD PYGL QPCT QSOX1 R3HDM4 RAB27A RAB31 RABAC1 RAC2 RALGAPA2 RASSF2 RBM47 RBMS1 RBP7 RETN RGL4 RGS2 RHOG RIT1 RNASE2 RNASE3 RNF149 RNF24 ROGDI RTN3 RUNX1 S100A11 S100A12 S100A4 S100A6 S100A8 S100A9 S100P SAMSN1 SAP30 SCCPDH SCPEP1 SDCBP SEC62 SELL SEPHS2 SERF2 SERINC2 SERPINA1 SERPINB1 SERPINB10 SERPINB2 SH3BGRL3 SH3GLB1 SHISA5 SHKBP1 SIRPA SIRPB1 SKAP2 SLA SLC11A1 SLC16A3 SLC25A37 SLC26A8 SLC2A3 SLC37A3 SLC39A8 SLC40A1 SLC6A6 SLCO4C1 SLPI SMCHD1 SMIM3 SMPDL3A SOCS3 SOD2 SORL1 SPI1 SRGN SRPK1 STAT3 STAT5B STEAP4 STK17B STX10 STX3 STXBP2 SULT1A1 SULT1B1 SYNE1 TALDO1 TDRD9 TIMP2 TKT TLE3 TLR2 TLR4 TLR8 TMEM167A TMEM176A TMEM176B TMEM38A TMEM71 TMEM91 TMT1B TMX4 TNFAIP6 TNFRSF10C TNFRSF1A TNFSF13B TNFSF14 TNIP1 TP53I11 TPST1 TRAPPC1 TREM1 TRIB1 TRIM25 TRMT6 TSHZ3 TSPAN2 TSPO TUBA4A TWF2 TXN TYROBP UBALD2 UBE2D1 UBE2J1 UBL5 UBR4 UPP1 USB1 VAPA VAT1 VCAN VNN1 VNN2 VSTM1 WDFY3 WLS XPO6 YPEL3 ZBED11 ZDHHC18 ZDHHC19 ZDHHC20 ZYX

Column: 42003_2025_8407_MOESM3_ESM.xlsx-SData_2-Unnamed_1
Genes (472): ABCA1 ACOD1 ACOT9 ACSL1 ADAR ADGRE1 ADM AFF1 AGTRAP AIM2 ALPK1 ANKFY1 ANKRD22 ANXA2R AP5B1 APOBEC3A APOBEC3C APOBEC3G APOL1 APOL2 APOL6 AQP9 ARHGAP31 ARID4B ARK2N ARLN ASPRV1 ATF3 ATG3 ATP6V1G1 ATXN7 B2M B4GALT5 BACH1 BATF BATF2 BAZ1A BBX BCL2A1 BCL3 BIRC3 BLTP1 BST2 BTN2A1 BTN2A2 BTN3A1 BTN3A2 BTN3A3 C1GALT1 C3AR1 CARD16 CASP1 CASP10 CASP4 CASP5 CCDC71L CCL3 CCL3L3 CCL4 CCR1 CCRL2 CD164 CD274 CD2AP CD300A CD48 CD53 CD74 CD82 CD83 CDK5RAP2 CEACAM1 CEACAM3 CFLAR CHD1 CHMP2B CHMP5 CIMAP1B CIRSR CLEC2B CLEC4D CLEC4E CLEC7A CLIC4 CMPK2 CMTR1 CNP CNTRL COXFA4L3 CREB3L2 CSF1 CSF2RB CXCL10 CXCR1 CXCR2 CYBB CYLD CYSLTR1 DAPP1 DDAH2 DDX60 DDX60L DEK DHRS9 DHX58 DMXL2 DNAAF1 DNAJA1 DOCK4 DRAP1 DRC8 DTX3L DUSP5 DYNLT1 EIF2AK2 ELF1 ELMO2 EPSTI1 ERAP2 ERP44 ETV6 ETV7 EVI2A EVI2B EXOC3L1 FAM111A FAM8A1 FAS FBXO39 FBXO6 FCER1G FCGR1A FCGR2A FCGR3A FCGR3B FFAR2 FGR FMR1 FNDC3B FPR1 FRMD3 FYB1 GALM GAPT GBP1 GBP2 GBP3 GBP4 GBP5 GBP6 GCH1 GIMAP2 GIMAP4 GK GLRX GNB4 GPBP1 GPR65 GPR84 GRAMD1B GRINA GSDMD GSTK1 GTPBP2 H2AC6 H2BC5 H3-3B H4C8 HELZ2 HERC5 HERC6 HES4 HIF1A HIVEP2 HLA-A HLA-B HLA-C HLA-E HLA-F HNRNPLL HSH2D HSPA6 ICAM1 IDO1 IER3 IER5 IFI16 IFI35 IFI44 IFI44L IFI6 IFIH1 IFIT1 IFIT2 IFIT3 IFIT5 IFITM1 IFITM2 IFITM3 IGF2BP3 IGSF6 IL1B IL1RN IL2RG IRAK2 IRF1 IRF2 IRF5 IRF7 IRF9 ISG15 ISG20 JAK2 JUP KARS1 KCNJ15 KCNJ2 KIAA0040 KIAA0319L KIAA1958 KLF6 KMT2E KPNB1 LACTB LAMP3 LAP3 LCP2 LGALS3BP LGALS8 LGALS9 LHFPL2 LIMK2 LMNB1 LMO2 LPCAT2 LRRK2 LY6E LY96 LYN LYRM1 LYSMD2 MAD2L1BP MARCKS MCL1 MCTP1 MDK MEFV MGAT1 MIA3 MIER1 MILR1 MITD1 MLKL MLLT6 MNDA MOB1A MOV10 MSRB1 MT1F MT1X MT2A MTHFD2 MX1 MX2 MXD1 MYL12A N4BP1 N4BP2L2 NABP1 NADK NAGK NAMPT NAPA NASP NBN NCF1 NCF2 NCOA7 NFE2L2 NFIL3 NFKB2 NFKBIA NFKBIE NINJ1 NLRC5 NMI NOD2 NPC2 NT5C3A NTNG2 NUB1 NUCB1 OAS1 OAS2 OAS3 OASL OTOF P2RY14 PAG1 PARP10 PARP11 PARP12 PARP14 PARP9 PATL1 PCGF5 PDCD1LG2 PDE4B PHACTR1 PHACTR2 PHF11 PIK3AP1 PIM1 PIM2 PLAAT4 PLEK PLSCR1 PML PNPT1 POLB PPIF PPM1K PRDM1 PRKAG2 PRKD2 PRRG4 PSMA4 PSMB8 PSMB9 PSME1 PSME2 PSME3IP1 PSTPIP2 PTEN PTP4A1 PTPN6 RAB20 RAB8A RAB8B RALB RBCK1 RBM43 REC8 RERE RESF1 RHBDF2 RHOQ RICTOR RIGI RILPL2 RIPK2 RMI2 RNASEL RNF144B RNF19B RNF213 RSAD2 RTP4 RUBCN S100A9 SAMD9 SAMD9L SAMHD1 SAMSN1 SAT1 SCAF11 SCARB2 SCARF1 SECTM1 SELL SERPINB1 SERPINB9 SERPING1 SH3GLB1 SHFL SHISA5 SIGLEC1 SIGLEC14 SIGLEC5 SLA SLAMF7 SLC16A3 SLC27A3 SLC3A2 SLFN12 SLFN5 SLK SMARCD3 SMCHD1 SNX10 SNX20 SOCS1 SOD2 SP100 SP110 SP140 SP140L SPATS2L SPI1 SPTLC2 SQOR SQSTM1 SRBD1 SSB STAP1 STAT1 STAT2 STX11 STX17 TAGAP TANK TAP1 TAP2 TAPBP TASL TDRD7 TFEC TIFA TIMM10 TLR1 TLR2 TMEM123 TMEM140 TMEM154 TMEM268 TMEM62 TMSB10 TNFAIP2 TNFAIP3 TNFAIP6 TNFSF10 TNFSF13B TNIP1 TOP1 TOR1B TRAFD1 TRANK1 TRIM14 TRIM21 TRIM22 TRIM25 TRIM38 TRIM5 TRIM56 TRIM69 TSC22D3 TUT7 TXNIP TYMP UBE2J1 UBE2L6 UBQLN2 UNC93B1 USP18 USP25 VAMP5 VCPIP1 WARS1 WDFY1 WIPF1 WSB1 XAF1 XRN1 ZBP1 ZC3H12A ZC3HAV1 ZCCHC2 ZDHHC19 ZNF267 ZNF438 ZNF684 ZNFX1

Column: 42003_2025_8407_MOESM3_ESM.xlsx-SData_2-Unnamed_2
Genes (468): ABCA1 ABCA7 ABCG1 ABHD5 ABTB1 ACSL4 ACVR1B ADAM17 ADAT1 ADGRE2 ADGRE5 ADORA3 AFF4 AGFG1 AKAP13 AKIRIN2 ALOX5AP AMPH ANKRD55 ANKS1A APH1B APOBEC3B APOE ARAP1 ARG1 ARID5A ARK2N ARLN ARMC12 ASAH1 ASPH ATG2A ATP6V0E1 ATXN7L3 B2M B3GNT5 B4GALT1 BCAT1 BCL6 BRD4 BTBD19 BTG1 C10orf105 C1orf162 C3AR1 C4BPA CAB39 CALM2 CAMK1D CAMKK1 CASP10 CBX4 CCL3L3 CCND3 CCNG2 CCNH CCNL1 CCRL2 CD163 CD53 CD55 CD63 CDC123 CDK5RAP2 CEACAM4 CEBPB CEBPD CELF2 CEP97 CFLAR CHD2 CHD7 CHST15 CLEC12A CLEC4E CLMN COA1 COL9A2 COQ8B CPD CREB5 CREBRF CREG1 CRISPLD2 CSGALNACT1 CSGALNACT2 CSNK1D CSRNP1 CTBS CTSA CWC25 CXCL16 CXCR2 CXCR4 CYP1B1 CYP27A1 CYTIP DAAM2 DAPK2 DDIT3 DDX3Y DENND3 DGKD DGKH DHRS9 DICER1 DNAJB9 DOCK5 DPYD DUSP1 E2F3 ECHDC3 EDN1 EGR1 EGR2 EGR3 EIF1AY EIF5 ELF1 ELL2 ELMO2 ENTPD1 EP300 EPAS1 EPCAM ERGIC1 ERLIN1 ERN1 ERV3-1 ETF1 ETS2 EVI2A EVI2B FCGR3A FCGR3B FKBP5 FLT1 FLT3 FNIP1 FOXO3 FURIN GABARAPL1 GABARAPL2 GABRR2 GAS7 GDE1 GGNBP2 GMFG GNS GPX1 GRB10 GRINA GRN GSTO2 H2BC12 H3-5 HAL HBEGF HCLS1 HECA HFE HLA-A HLA-B HLA-C HLA-E HLA-F HMGB2 HPCAL1 HRH2 HS3ST3B1 HYCC2 ICAM1 IER2 IFITM3 IFNGR1 IKBIP IL13RA1 IL17RA IL18R1 IL18RAP IL1R1 IL1R2 IL33R INHBB INKA2 INPP5D INSR IQCN IQGAP2 IQSEC1 IRAK3 IRF2BPL IRS2 ITM2B ITPK1 ITPKC ITPRIP IVNS1ABP JADE2 JAK3 JCHAIN JDP2 JMJD6 KAT6A KAT8 KATNBL1 KBTBD6 KCNE1 KDM3A KIAA0319L KIAA2013 KIF27 KLF6 KLF9 KLHL2 KLHL8 KMT2D LAPTM5 LAT2 LCOR LEPROT LGALSL LHX4 LIFR LONP2 LPIN2 LRG1 LTB4R MAB21L3 MACIR MACROH2A1 MAML3 MAN2A2 MANSC1 MAOA MAP1LC3B MAP1LC3B2 MAP3K2 MAP3K3 MAPKAPK2 MBNL1 MCL1 MDM2 MEF2A MEFV MEGF9 MEIKIN MFN2 MGAM MGAM2 MGAT1 MGRN1 MICAL1 MIDEAS MKNK1 MKNK2 MLXIP MME MMP25 MOCS1 MPZL1 MSL3 MTMR3 MXD1 MXRA7 MYL12A MYLIP MYO1B NATD1 NCF1 NCK2 NECTIN2 NEDD9 NETO2 NFAT5 NFIL3 NFKBIA NFXL1 NIN NSUN7 NUDT16 NUDT5 NUMB OLAH ORM1 PAG1 PAM PARP8 PCNX1 PCSK9 PELI1 PER1 PFKFB2 PGS1 PHACTR1 PHC2 PHTF1 PIAS2 PIP4P1 PISD PLEK PLEKHG2 PLIN4 PLK3 PLOD1 POLR2A POLR3GL PPFIA1 PPP1CB PPP1R15A PPP1R15B PPP1R3D PPP4R2 PPT1 PREX1 PRKCE PRKDC PRRG4 PTGER4 PTP4A1 PTPRE PURB PXYLP1 QKI RAB1A RAB20 RAB7A RAD23B RALGAPA2 RAP1A RAP2C RASGEF1A RASSF2 RAVER2 REM2 REPS2 RESF1 RGS18 RILPL2 RIN3 RIPOR2 RLF RNASET2 RNF11 RNF13 RNF144B RNF149 RNF175 RSBN1 RTF2 RTN4 RYBP S100P SAMSN1 SAP30 SARAF SAT1 SCN5A SEC61A2 SELPLG SEMA4D SERINC3 SH3GLB1 SHISA5 SIPA1L2 SIRPA SIRT5 SLA SLC11A1 SLC15A4 SLC16A6 SLC22A1 SLC22A15 SLC25A37 SLC31A2 SLC35E3 SLC38A1 SLC38A2 SLC5A9 SLC6A6 SLC7A7 SLC8A1 SLC9A8 SLCO4A1 SMAP2 SMARCD3 SMC5 SMIM14 SNRK SNX27 SOCS5 SORL1 SORT1 SPIDR SPTLC2 SPTSSA SRGAP2 SRGN SRRM2 SRSF5 SSH2 ST6GALNAC3 STK16 STK17B STS STXBP2 STXBP5 SULT1B1 SYNE1 SYNJ2 THBD TIAM2 TIMP2 TLR2 TLR4 TMCC3 TMED8 TMEM119 TMEM273 TMEM33 TMEM92 TMIGD3 TMX4 TNFAIP3 TOB1 TOM1 TPK1 TPST1 TREM1 TRIB1 TRIM22 TSC22D3 TSPAN14 TUBA4A TXNIP UBALD2 UBC UBE2B UBE2J1 UPF1 UPP1 USP15 USP3 UTY VMP1 VNN1 VSIR VWA8 WDR26 WWC3 XPO6 YOD1 YPEL3 YPEL5 YTHDF3 ZBTB16 ZCCHC14 ZDHHC20 ZFP36 ZFP36L2 ZNF117 ZNF281 ZNF354A ZNF394 ZNF429 ZNF493 ZNF608 ZNF687

Column: 42003_2025_8407_MOESM3_ESM.xlsx-SData_2-Unnamed_3
Genes (482): AAK1 ACAP1 ACER3 ACSL1 ACSL3 ACSL4 ACTN1 ACTR2 ACVR1B ADAM10 ADAM9 ADAMTS3 ADCY3 ADD3 ADGRE2 ADGRG3 ADM AGFG1 AGTPBP1 ALOX5 ALPL ANKRD34B ANXA1 ANXA3 APBB1IP APLP2 APMAP AQP9 ARG1 ARHGAP15 ARHGAP24 ARHGEF40 ARID5A ARID5B ARLN ARPC5 ARRB2 ASAP1 ASPH ATF6 ATP11B ATP13A3 ATP2B4 ATP6V1C1 ATP9A ATXN1 B4GALT5 BASP1 BAZ1A BCL2A1 BCL6 BNIP2 C1orf162 CAB39 CAP1 CARD6 CASP4 CAST CAT CCDC71L CCR1 CD14 CD163 CD177 CD44 CD53 CD55 CD59 CD82 CD93 CDC42EP3 CDK5RAP2 CDKN1B CEBPB CEBPZOS CEP350 CERT1 CFLAR CGAS CHST2 CHSY1 CKAP4 CLEC4D CLIP1 CLTC CLU CNTNAP3B COLGALT1 CPD CPEB4 CPNE5 CR1 CREB5 CSF2RB CSF3R CSGALNACT1 CSGALNACT2 CST7 CTSB CXCR1 CXCR2 CYBC1 CYP19A1 CYP1B1 CYSTM1 CYTH4 DAAM2 DACH1 DDAH2 DGAT2 DHRS13 DICER1 DOK3 DPY19L3 DPYD DSC2 DSE DYSF E2F3 EIF4E3 EMB EMILIN2 ENO1 ENTPD7 ETS2 EXOC6 EXT1 F5 FAM20A FAM217B FAM53C FBXL5 FBXO9 FBXW2 FCER1G FCGR2A FES FFAR2 FGD4 FGR FKBP5 FLOT1 FLOT2 FNDC3B FOSL2 FPR1 FRAT2 FSTL4 FURIN FYB1 GADD45A GALNT14 GALNT2 GAS7 GCA GK GLT1D1 GNAQ GNAS GNS GPCPD1 GRAMD1A GRB10 GRINA GYG1 H3-3B HAPSTR1 HCK HGF HHEX HIF1A HIPK1 HIPK3 HK3 HOPX HPGD HPSE HRH2 HS2ST1 HS3ST3B1 HSPA1A HYCC2 IDI1 IFITM2 IFNAR1 IFNGR1 IL17RA IL18R1 IL18RAP IL1R1 IL1R2 IL1RAP IL4R IMPA2 IQGAP1 IRAG1 IRAK3 IRF2BPL ITGA7 ITGAM ITGAX ITGB2 JAK2 JAK3 KAT6A KCNJ15 KCNMA1 KIAA0930 KIF1B KLF14 KLF6 KLF7 KLHL2 KREMEN1 LAIR1 LCP1 LDHA LGALS8 LILRA5 LILRA6 LILRB3 LIMK2 LITAF LMNB1 LPCAT3 LRG1 LRP10 LRPAP1 LRRC8C LTA4H LYN MACF1 MAN1A1 MANSC1 MAP2K3 MAP2K6 MAP3K1 MAP3K20 MAPK1 MAPK14 MARCKS MAST4 MBOAT2 MBOAT7 MCEMP1 MCTP2 MEF2A METTL9 MFF MGAM MKNK1 MLLT1 MLXIP MMP25 MPP1 MS4A4A MS4A6A MSL1 MSL3 MT-CO3 MT-ND1 MTRR MYD88 MYO10 NABP1 NAIP NAMPT NATD1 NCF4 NCKAP1L NDRG1 NECAB1 NEDD4 NFE2 NFIL3 NFKBIZ NIBAN1 NIN NLRC4 NLRP3 NOTCH2 NR3C1 NRDC NSUN7 NUMB OCLN OLAH OPLAH OSBPL1A OTUD1 OTULINL P2RY13 PADI2 PAG1 PALLD PAPSS1 PCNX1 PCOLCE2 PCYT1A PDE4D PDGFC PDZD8 PFKFB2 PFKFB3 PGD PGK1 PGS1 PHC2 PHF21A PICALM PIK3AP1 PIM1 PJA2 PLAC8 PLB1 PLCG2 PLEKHG1 PLIN3 PLIN5 PLSCR1 PLXNC1 POR PPM1M PPP1CB PPP1R12A PPP1R3B PPP1R3D PPP4R2 PRKAR1A PROK2 PRRG3 PTBP3 PTEN PTPN1 PTPRC PTPRJ PXK PXN PYGL QTMAN RAB27A RAB31 RAB32 RAD23B RALB RALGAPA2 RASA2 RB1CC1 RBM47 RBMS1 RBPJ RFX2 RHOG RHOU RIPOR2 RLIM RNF10 RNF146 RNF149 RNF24 ROCK1 RSBN1 RTN3 S100A8 S1PR1 SAMSN1 SBNO2 SCPEP1 SDCBP SEL1L3 SELL SELPLG SEMA4A SEMA6B SERPINA1 SERPINB1 SH3BP5 SH3GLB1 SIGLEC9 SIPA1L2 SIRPA SKAP2 SLA SLC11A1 SLC12A6 SLC12A9 SLC1A3 SLC22A4 SLC25A37 SLC25A44 SLC26A8 SLC2A3 SLC37A3 SLC38A2 SLC46A3 SLC51A SLC6A6 SLC8A1 SLC9D1 SNX18 SNX3 SOCS3 SOD2 SORL1 SORT1 SOS2 SP100 SPTLC2 SPTSSA SRPK1 SSH1 SSH2 STAT3 STAT5B STEAP4 STOM STX16 STXBP2 SULT1B1 SYNE1 TBC1D14 TBC1D8 TDRD9 TECPR2 TET2 TGFA TIPARP TLE3 TLR1 TLR2 TLR4 TLR5 TLR8 TMED8 TMEM165 TMEM260 TMTC1 TNFRSF10C TNFSF13B TPM4 TPST2 TRIB1 TRIM25 TRIM8 TRMT6 TRPS1 TSHZ3 TSPO TUBA1A UBAP1 UBE2H UBE2J1 UBE2R2 UBQLN2 UBXN2B UGCG UPP1 USB1 USP15 VAPA VCAN VIM VNN1 VNN2 WDFY3 WDR26 WSB1 XPO6 XRN2 YWHAZ ZC3HAV1 ZDHHC19 ZDHHC20 ZEB2 ZFP36 ZFP36L1 ZNF106 ZNF254 ZNF281 ZNF438 ZNF445 ZYX

Column: 42003_2025_8407_MOESM3_ESM.xlsx-SData_2-Unnamed_4
Genes (423): ABTB1 ACP3 ACTB ADAMTSL4 ADARB2 ADCY8 ADGB ADGRE5 ADM AGTRAP AIF1 ALB ALDH1A2 ALDOA AMPD2 ANAPC13 ANP32A AOAH ARF1 ARF3 ARF5 ARHGAP9 ARHGDIA ARHGDIB ARHGEF40 ARPC1B ARPC3 ARPC4 ARPP21 ARRB2 ART1 ASIC1 ATG2A ATOSB ATP5F1E ATP5MF ATP6V0B ATP6V0D1 ATP6V1D B2M BASP1 BAX BBC3 BCL2A1 BCL3 BID BIN3 BLOC1S1 BRI3 BSG BTG1 BTG2 BTNL3 BTNL8 C10orf67 C5AR1 CALM3 CAMK2N2 CAPZB CAV3 CBX4 CCNL1 CD14 CD300A CD37 CD63 CDC123 CDC42EP2 CDC42SE1 CDHR2 CDKN2D CEACAM3 CEBPB CEBPD CEP170B CEP43 CFAP210 CFD CFL1 CFP CHI3L1 CHMP2A CIB1 CIBAR2 CKLF CLEC2B CLEC4A CLIC1 CLTB CMTM2 CNN2 CNPY3 COP1 COPE COQ7 COTL1 COX6A1 COX6B1 CSF3R CSRNP1 CST4 CST7 CSTB CTSC CWC25 CXCL1 CXCL16 CXCL8 CYBA CYP27A1 CYTH4 DAZAP2 DDIT3 DDIT4 DDX21 DDX3X DGAT2 DNAJA1 DNAJB1 DOK5 DPH3 DSC2 DUSP1 DYNLRB2 EEF1D EFHD2 EFNA5 EGR1 EGR3 EHBP1L1 EIF1 EIF4A3 EIF5 EIF5A ELAPOR1 ELOB ENSA ERF FAM89B FAU FBRS FCER1G FCGR1A FCGR3A FCGRT FKBP1A FKBP8 FLOT1 FOS FOSB FOSL1 FOXQ1 FPR1 FTH1 FTL G0S2 GABARAP GABARAPL2 GADD45B GAST GDI1 GK GLIPR2 GLUL GMFG GNAI2 GNAT2 GNB2 GNG10 GNG5 GNG7 GPR39 GPR65 GPSM3 GRK2 H1-2 H2AC20 H2BC21 H3-3B HBEGF HCAR2 HCAR3 HCK HCLS1 HECW2 HLA-C HNRNPA0 HOOK2 HPSE HRH2 HSP90AA1 HSPA5 ICAM1 ICAM3 IER2 IER3 IER5 IER5L IFI30 IFITM2 IFNGR2 IGSF21 IGSF6 IL1B IL2RG INAFM1 IQCN IRAG2 IRF1 ISG20 ITGB2 ITM2B JAML JMJD6 JPT1 JUN JUNB JUND KAT8 KLF2 KLF4 LAMTOR4 LILRA2 LIMD2 LITAF LPAR2 LRG1 LRRC31 LSM10 LSP1 LST1 LTB LTBR LY96 MACROH2A1 MAFF MARCKSL1 MBOAT7 MCL1 MEPCE MID1IP1 MIDN MKNK2 MLF2 MLLT11 MOB3A MORF4L2 MPZL1 MPZL3 MYADM MYL12B MYL6 MYLIP MYO1F MYO7B NANS NAPA NARF NCF4 NDUFA2 NDUFB6 NECAB2 NEDD8 NFKB2 NFKBIA NFKBIZ NGB NINJ1 NLRP13 NOP10 NPC2 NPL NR4A2 NUP214 NXPE2 OAZ1 OAZ2 OCLN OSM PADI2 PBXIP1 PCBP1 PCBP2 PCDHGB2 PDLIM7 PECAM1 PFN1 PHOSPHO1 PI3 PILRA PIM3 PITPNA PLAUR PLEK PLEKHG2 PLK3 PLS3 PNPLA2 PNRC1 PPIF PPP1R15A PPP4C PRCP PRDX5 PRELID1 PSAP PSENEN PSMB10 PSMB3 PSMB8 PSMB9 PSME1 PSORS1C1 PTAFR PTGS2 PTP4A3 PTPN6 PYCARD R3HDM4 RAB11B RAB4B RAB5C RAB5IF RABAC1 RAC1 RAC2 RARA RASGRP4 RBM25 RBM8A RCN3 RELB RELT REX1BD RHOA RHOB RHOG RNASE6 RNASEK RNASET2 RRP12 S100A11 S100A4 S100A6 SAT1 SELENOK SERF2 SERPINA1 SERTAD3 SF1 SH2B2 SH3BGRL3 SHKBP1 SIGLEC10 SLC11A1 SLC31A2 SLC43A2 SLPI SMAP2 SNAP25 SOCS3 SOD2 SPI1 SPINK13 SPINT1 SQSTM1 SRGN SRRM2 SRSF2 SRSF5 STX10 SULT1A1 SULT6B1 TAF10 TAGLN2 TALDO1 TBC1D3C TCF25 TCIRG1 THAP9 TIMP1 TMA7 TMBIM6 TMSB4X TNFAIP3 TNFRSF10C TNFRSF1A TP53INP2 TPT1 TRAPPC14 TRAPPC5 TREM1 TRIB1 TRIR TRMO TRMT112 TSC22D3 TSC22D4 TSEN34 TSPAN11 TUBA1A TUBB4B TUSC2 TYROBP TZMP1 UBA52 UBC UBE2D1 UBL5 VAMP2 VASP WAS WDR83OS XKR8 YIPF3 YPEL3 YPEL5 ZDHHC18 ZFP36 ZFP36L1 ZNF487 ZNF821 ZNRD2

Column: 42003_2025_8407_MOESM3_ESM.xlsx-SData_2-Unnamed_5
Genes (476): ABHD2 ABHD3 ABHD5 ABTB1 ACAP2 ADAM8 ADGRE2 ADGRE3 ADGRE5 AGAP4 AGO2 AGO4 AHCTF1 AIF1 AKNA AMD1 AMPD2 ANKRD12 ANKRD44 AOC2 APC ARAP1 ARHGAP15 ARHGAP25 ARHGAP26 ARHGAP9 ARHGEF40 ARID4A ARID4B ARRDC3 ATG16L2 ATG2A ATOSA ATP2B1 ATP6V0B ATP6V1A ATP6V1B2 BACH1 BANP BAZ2B BEST1 BID BOD1L1 BRD2 BRD4 BTG1 BTG2 C16orf54 C5AR1 C5AR2 C6orf62 CABIN1 CAMK1D CASC3 CASP8 CASS4 CCNY CCR3 CD300LB CD46 CD83 CD93 CDC42SE1 CDK19 CELF2 CEP63 CFAP45 CFD CHI3L1 CHST11 CHST15 CHST7 CIRSR CLEC7A CLK1 CMTM6 CNTNAP3 COL18A1 COP1 CPPED1 CPQ CREB1 CREBBP CREBRF CSF2RB CSF3R CSNK1G2 CSRNP1 CTSS CWC25 CXCL1 CXCL8 CXCR1 CXCR2 CXCR4 CYRIA CYRIB CYTH4 DDIT3 DDX3X DENND3 DGLUCY DHX34 DICER1 DOCK5 DOCK8 DPEP2 DUSP1 DUSP6 DYNC1LI1 EFHD2 EGR1 EGR3 EIF1 EIF4A3 ELAPOR1 ELF2 ELMO1 EPB41 EPHB1 EPS15L1 ERBIN ERGIC1 ERV3-1 F11R FAM174A FAM53C FBXO33 FCGR2A FCGRT FCHO2 FGD3 FGL2 FNIP1 FOS FOSB FOXN3 FOXO3 FRY FTH1 FTL FUS G0S2 GAB2 GABARAPL1 GLT1D1 GLUL GNAI2 GNAI3 GNAQ GPCPD1 GPR162 GRAMD1C GRB2 H2AC18 H2AC19 H3-3A H3-3B H3-5 HCAR2 HCK HCLS1 HEXIM1 HIPK3 HNRNPC HSH2D HSPA5 HVCN1 ICAM3 IDS IER2 IFRD1 IGF1R IGF2R IKBIP IL13RA1 IL1B IL1RAP IL6R INKA2 IP6K1 IQGAP1 IQGAP2 IRAG2 ITGA5 ITGAX ITM2B ITPK1 JADE1 JAK1 JARID2 JMJD1C JOSD1 JUNB JUND KAT6A KATNBL1 KCNJ3 KDM4B KDM6B KIAA0232 KLF2 KLF3 KMT2C LAMP2 LAMTOR4 LAPTM5 LCP2 LILRA1 LITAF LPIN2 LRP10 LRRFIP1 LRRK2 LST1 LYN LYST MAML2 MAP2K4 MAP3K2 MAP7D1 MARCKSL1 MBOAT7 MBP MCL1 MDM2 MED13L MED25 MEF2C MEF2D MEFV MICAL2 MID1IP1 MIDN MKLN1 MKNK2 MNDA MOB3A MORF4L2 MPEG1 MPZL1 MSL1 MSN MXD1 MYADM MYO1F MYO9B N4BP1 NABP1 NADK NAMPT NCF2 NCOA1 NCOA2 NCOA4 NDE1 NDEL1 NEDD9 NHS NHSL2 NIBAN1 NINJ1 NIPBL NKX3-1 NLRP1 NOTCH1 NR3C1 NR4A2 NRBF2 NUAK2 NUMB OAZ2 OGA OGFRL1 OSM P2RY10 P2RY13 PACS1 PACSIN2 PAK1 PAK2 PAN3 PARP8 PBX2 PBXIP1 PDCD4 PDE3B PDE4B PECAM1 PELI1 PELI2 PGGHG PHACTR1 PHF20 PHF20L1 PHOSPHO1 PICALM PIGB PIGX PIK3R5 PILRA PISD PITPNA PKN2 PLAUR PLEKHG3 PLEKHO1 PLXNC1 PMAIP1 PNRC1 PPCDC PPIF PPM1F PPP1R12B PPP1R15A PPP1R9B PPP3CA PPP4R1 PPTC7 PREX1 PRKAR1A PRKDC PRMT2IP PTAFR PTEN PTGS2 PTPRC PTPRE QKI R3HDM4 RAB11FIP1 RABGAP1L RAC1 RAF1 RALBP1 RAP1A RAPGEF1 RAPGEF2 RASSF2 RASSF3 RASSF5 RB1CC1 RBM23 RBM25 RBM47 RC3H1 RELL1 RERE RESF1 RGPD1 RGPD2 RGPD4 RGS2 RHOB RICTOR RIPOR2 RMND5A RNASET2 RNF130 RNF149 RNF19B RXRA RYBP SAT1 SCAP SCLT1 SEC14L1 SEMA4D SETX SF3B1 SGK1 SH2B3 SIGLEC10 SIK3 SIPA1L1 SKAP2 SLC12A6 SLC15A4 SLC25A37 SLC43A2 SLC44A2 SLC45A4 SLC6A6 SLC8A1 SLCO3A1 SMAP2 SMCHD1 SNRK SOD2 SORL1 SPAG9 SPEN SPOPL SPTY2D1 SRPK2 SRSF5 SSH2 ST8SIA4 STAG2 STAT3 STAT6 STK10 STK4 STK40 STX3 SULF2 SUSD6 SVIL SYAP1 SYNE2 TACC1 TAF7 TAGAP TAGLN2 TBL1X TBXAS1 TCF20 TCP11L2 TECPR2 TET2 TGFBR2 TGM3 TGS1 THBD THEMIS2 TIGD3 TLE3 TLR6 TMCC1 TMCC3 TMEM154 TMEM164 TMEM71 TNFAIP2 TNFRSF10C TNFRSF1B TNRC6B TOPORS TP53INP2 TPR TRANK1 TREM1 TSC22D3 TUBA1A TUT7 UBC UBE2B UBE2D3 UBE2R2 UBN1 UBR2 USP15 USP32 USP4 VAMP2 VMP1 VPS37C WIPF1 WLS WNK1 WWC3 XKR8 XPO6 YPEL3 YPEL5 YTHDC1 ZBTB18 ZDHHC18 ZFAND3 ZFP36 ZFP36L1 ZFP36L2 ZMIZ1 ZNF117 ZNF652 ZSWIM6
